Paper: PMC13782007
Gene lists read by software from the paper's tables and supplementary files (Rummagene). Names were converted to human gene symbols, whatever the organism studied; row order is not kept.

Column: mmc3.docx-1-Investigator_AI-assisted
Genes (6): C7, C5, C2, C3, C4A, C6
